Gene lists read by software from the paper's tables and supplementary files (Rummagene). Names were converted to human gene symbols, whatever the organism studied; row order is not kept.

Genes (9): ASPM, CCNE2, CDCA7, E2F7, NUF2, PBK, RRM2, SALL1, TOP2A
Column: mv-v16-1292.nxml--Upregulated_genes
Caption: tissue, we investigated the upstream promoter regions of the 20 most differentially expressed genes (**Table 4**)  Top 10 Molecules with highest and lowest fold change in expression between RB tumor and normal retina: molecules highlighted in bold contain the consensus sequence, M00050, in the 5-kb upstream region of the respective promoter for binding to E2F family of transcription factorsPDGFRATYRP1ABCA8SCARA5EGFL6ENPP2SYNPO2CLIC5GULP1PPAP2B

Genes (10): ABCA8, CLIC5, EGFL6, ENPP2, GULP1, PDGFRA, PLPP3, SCARA5, SYNPO2, TYRP1
Column: mv-v16-1292.nxml--Unnamed_2

Paper: PMC2904042
